Paper: PMC9676655
Source: Rummagene, which extracts columns of genes from supplementary tables. Genes are given as human symbols even where the study used another organism, and not in the table's order.

Column: Table_11.docx-0-Protein_name
Caption: mutant mice was performed using the primers, which target the Crispr target region (see **Supplementary Methods**)  Click here for additional data file
Genes (10): NPPA, SLC2A1, NDUFS8, CPT2, SDHD, ACADM, SLC2A4, CD36, CYCS, NDUFV1
